Paper: PMC6705601
Gene lists read by software from the paper's tables and supplementary files (Rummagene). Names were converted to human gene symbols, whatever the organism studied; row order is not kept.

Column: v1.xml-TABLE_1-GeneSymbol
Genes (7): CHRNA9, CNGA1, ESCO2, FHDC1, FZD3, NUDT9, POU6F2
